Paper: PMC8387424
Gene lists read by software from the paper's tables and supplementary files (Rummagene). Names were converted to human gene symbols, whatever the organism studied; row order is not kept.

Column: 41598_2021_96462_MOESM1_ESM.xlsx-hAE-Unnamed_0
Caption: Supplementary Information 1
Genes (348): MACC1, KLK12, PGBD5, CHDH, CXCL6, NTM, AQP3, CAPN14, CXCL3, NGB, FBXO32, SCNN1D, TRIB3, MRPS6, SFTPB, FRY, FRMD3, DSCAML1, SLC35F4, FZD2, KRT13, HEY1, PLAUR, KRTAP2-3, SLC26A9, ITGB8, COL22A1, CAPN8, PRSS2, PPP1R16B, CD86, MAN1C1, HPGD, CDH2, ODAPH, SLC27A3, PLA2G4E, STRIP2, CNNM1, CEMIP, CALB1, C1QL2, CYP2B6, ANO1, VNN1, MB21D2, SV2A, LAMA4, LDB2, ARHGAP20, AKR1B15, CALHM5, MGAM, MSMB, SPRR3, CAND2, PCK2, PPARGC1A, SPOCD1, ANK1, EFHD1, CLEC5A, PGLYRP2, TNIP3, IP6K3, LDLRAD1, KLRD1, HBEGF, ANGPT1, SCGB1A1, LIPG, CHAC1, AKR1C1, RERG, CSF2, DNM1, DEFB4B, IL32, S100A8, BMP4, CCL28, LOXL4, NFKBIZ, RCSD1, CBS, ADGRL4, RDH10, SLC16A7, FUT3, PDK4, SCIN, ADM2, TCHH, TFPI2, ADORA1, SPRR2A, TUBA1A, DUOX2, EGR4, CXCL10, ACSS1, SLC6A15, IL17C, KCNIP3, SEMA7A, SUSD5, IL36G, SHOC1, SPRR1B, SPRR2D, CORO1A, TMPRSS11F, RASL10B, SMIM1, ADSS1, KRT78, IL6, CWH43, MMP3, MUC21, ZNF114, A2ML1, CLEC7A, CLEC2B, ALDH3A1, CHP2, MAP3K8, SH2D2A, OLFML2A, PELI2, SPRR1A, AKR1C3, TMEM130, FTL, SCN1B, HRCT1, FANCE, CCL20, KRT81, NHLH2, FMO2, ADAMTS9, PSAT1, SLC5A5, CXCL5, FAM131B, BCL6, GCHFR, BPI, APLN, PDGFD, C1orf74, TENT5C, HSD17B14, NWD2, LYNX1, ADAMTS14, CDC42EP1, SLC7A5, TG, IL11, LIF, TMTC1, DLL4, ALDH1L2, PRSS1, PLAC8, SPP1, CTXN1, CSF3, IVL, DHRS2, ANKRD22, IL23A, VAV3, SPRR2F, ADAM8, ULBP1, COL21A1, CPA6, TNFRSF9, USP44, EMP1, CD200R1, SLC6A12, ATP6V1B1, HSD17B2, SYNE2, MAP7D2, CXCL2, OCLN, ISLR, CXCL1, AGT, BEAN1, FAM167A, CEACAM19, STEAP3, GDPD2, PSG9, COXFA4L3, TMT1A, SPTSSB, LEMD1, TRPA1, ST8SIA1, BNIP5, PROC, CA7, DUOXA2, CD14, PRKAR2B, EDN2, BCL2A1, TNFSF9, EIF4EBP3, ANXA1, KCNK5, NRARP, PLEKHS1, FAR2, DCN, TP73, INPP5J, ATOH8, LRRN4, FAT2, APOBEC3B, STC2, FAM20A, ALPK2, HSPA6, ASNS, DMBT1, PTGS1, DSCAM, ALPL, MYCN, MXRA5, CXCL11, KLHDC7A, HAS2, ZFP57, ACTBL2, SLC1A3, UGT1A6, TCEA3, CREB5, SLC28A3, CALML5, ZSCAN4, ZNF488, SCN4B, SLC5A1, TREM2, IL1R2, CASP14, SLC13A5, SHISA2, RTKN2, CMBL, S100A12, COMP, EPHX1, PHGDH, TFF1, CGNL1, ADARB2, DAPP1, CCK, SBSN, CXCL17, MTHFD2, DAPK2, AQP9, PSCA, ZBTB16, NEURL3, TMPRSS11E, UNC13D, FYB2, DBP, INHBA, SPNS2, EMILIN2, CD36, CXCL8, SRGAP3, BRINP1, FIBIN, SPRR2E, PGLYRP3, CRABP2, SELENOP, DUSP9, SCEL, PGLYRP4, TMEM37, PDE2A, ADAMTS6, IMPA2, OCA2, PARM1, CXCL14, DEFB4A, IZUMO4, VIPR1, RND1, MEIS3, ZNF385D, CCNA1, BICDL1, S100A9, SEMA5B, SPINK1, AKR1C2, NID1, DPP4, GBP5, TRIM36, TGFBR3, SLC5A3, RGS18, COL1A1, RAMP1, ATP8A1, LGALSL, HSD11B2, SLCO4A1, TAGLN, LXN, CD70, SEMA3D, TAT, RAET1L, BPGM, S100A7, AKR1B10, KRT6B, ISYNA1, GPNMB, PPBP, SLC6A6, CACNA1D, SERPINB2, PNLIPRP3, SPIN4, MMP9
